Paper: PMC7685665
Gene lists read by software from the paper's tables and supplementary files (Rummagene). Names were converted to human gene symbols, whatever the organism studied; row order is not kept.

Column: 12864_2020_7250_MOESM6_ESM.xlsx-Sheet1-Unnamed_1
Caption: with 2218 DEGs accounting for 25.48% of all DEGs (Fig. 3a and Supplementary Table **S2**)  Additional file 6: Table S2. The DEGs classified by K-means clustering
Genes (8): C4A, C3, C9, C6, C5, C12orf57, C2, C7

Column: 12864_2020_7250_MOESM7_ESM.xlsx-Down-regulated_TFs-Unnamed_1
Caption: development”, “cell wall organism process”, “actin cytoskeleton organization” and “carbohydrate metabolic process” (Supplementary Figure **S3**)  Additional file 7: Table S3. TFs of down/up-regulated DEGs
Genes (5): C6, C3, C2, C5, C4A

Column: 12864_2020_7250_MOESM9_ESM.xlsx-Sheet1-Unnamed_2
Caption: (MEyellow) (Fig. 5b), which contains 526 genes, of these including 31 TFs (Supplementary Table **S5**)  Additional file 9: Table S5. DEGs in yellow module of WGCNA
Genes (5): C5, C9, C2, C6, C12orf57
